Paper: PMC11416389
Source: Rummagene, which extracts columns of genes from supplementary tables. Genes are given as human symbols even where the study used another organism, and not in the table's order.

Column: 420_2024_Article_2086.nxml-Table_2-Protein
Genes (6): CD84, CXCL1, CEACAM8, FGF23, PGF, CD40LG

Column: 420_2024_2086_MOESM1_ESM.docx-0-Protein
Genes (38): SPON2, IDUA, IL16, PTX3, CEACAM8, BOC, FGF21, REN, SORT1, HAO1, TNFRSF11A, SELPLG, LPL, PRSS27, THPO, IL17D, CD40LG, CA5A, PAPPA, HBEGF, MMP7, PRELP, CTSL, MARCO, DCN, DKK1, FGF23, AGRP, SRC, THBS2, ACE2, GDF2, CD84, CXCL1, PGF, TNFRSF10B, DECR1, MERTK

Column: 420_2024_2086_MOESM1_ESM.docx-2-Cardiovascular_Disease_Organismal_Injury_and_Abnormalities
Genes (31): ACE2, CA5A, LEP, REN, TEK, TNFRSF10B, NPPB, CD84, TF, IL6, IL18, ADM, HAVCR1, PARP1, PRELP, LPL, IL16, ANGPT1, GDF2, PTX3, SRC, MMP7, PGF, CD4, OLR1, TGM2, GLO1, HBEGF, CCL3, THBS2, TNFRSF11A

Column: 420_2024_2086_MOESM1_ESM.docx-2-Inflammatory_Disease_Organismal_Injury_and_Abnormalities
Genes (33): TNFRSF11A, IL36R, CA5A, PIGR, HBEGF, PRSS8, PARP1, CCL17, IL4R, CXCL1, CCL3, LEP, XCL1, CD40LG, IKBKG, TNFRSF13B, IL18, SRC, SORT1, CTRC, TNFRSF10B, IL16, ADM, PGF, REN, HAVCR1, CD4, TF, STK4, PDCD1LG2, IL6, TNFRSF10A, CTSL

Column: 420_2024_2086_MOESM1_ESM.docx-2-Cardiovascular_Disease_Organismal_Injury_and_Abnormalities_Reproductive_System_Disease
Genes (24): ACE2, SRC, IL16, TF, THBS2, CD84, PARP1, IL6, PRELP, NPPB, REN, MMP7, HBEGF, LEP, GLO1, HAVCR1, PTX3, TGM2, CCL3, TNFRSF10B, TEK, PGF, TNFRSF11A, CD4

Column: 420_2024_2086_MOESM1_ESM.docx-2-Cardiovascular_Disease_Organismal_Injury_and_Abnormalities_1
Genes (21): NPPB, IL18, OLR1, SORT1, PAPPA, ADAMTS13, MMP12, CA5A, IL6, FGF23, CD40LG, PARP1, TF, REN, SRC, LEP, PGF, F2R, LPL, PTX3, IKBKG

Column: 420_2024_2086_MOESM1_ESM.docx-2-Cardiovascular_Disease_Organismal_Injury_and_Abnormalities_2
Genes (21): TGM2, PTX3, KITLG, ADAMTS13, F2R, NPPB, CA5A, LEP, IL6, OLR1, CD40LG, REN, LPL, HMOX1, HSPB1, GLO1, IL18, IL1RN, SRC, ADM, PARP1
